Source: Rummagene, which extracts columns of genes from supplementary tables. Genes are given as human symbols even where the study used another organism, and not in the table's order.

Genes (38): CEP78 GRM6 CACNA1F CERKL CLN5 PRPH2 RP1 CNGB3 TULP1 HK1 CHM OAT ERCC6 RDH12 PDE6C CLRN1 BBS1 BBS2 RHO USH2A RPE65 RP1L1 DHX16 CLN3 RS1 CTC1 BBS9 ABCA4 EYS CNGB1 SNRNP200 NRL MYO7A BEST1 FZD4 PPT1 RPGR RP2
Column: bjo-109-8-s002.xlsx-P_or_LP_variants-Pathogenic_P_or_likely_pathogenic_LP_gene_variants_identified

Genes (8): SNRNP200 CRB1 RGR CHM CNGB1 ABCA4 IMPDH1 HK1
Column: bjo-109-8-s002.xlsx-VUS_variants-Variants_of_unknown_clinical_significance_VUS_identified

Paper: PMC12320592
